Gene lists read by software from the paper's tables and supplementary files (Rummagene). Names were converted to human gene symbols, whatever the organism studied; row order is not kept.

Genes (16): ABCF1, DNAJC14, ERCC3, MRPL19, NRDE2, POLR2A, PSMC4, PUM1, SDHA, SF3A1, STK11IP, TBC1D10B, TBP, TLK2, TMUB2, UBB
Column: 40478_2023_1542_MOESM1_ESM.docx-0-Gene_symbol
Caption: done using the Advanced Analysis module (2.0). The most stable housekeeping genes (Additional file **1**)  Additional file 1. Table S1. The list of housekeeping genes used for the normalization of genes. Table S2. List of (A) morphological markers, and (B) antibodies included in the core panel and module used in DSP. Table S3. Details of antibodies used in multiplex immunofluorescence staining

Genes (8): ARG1, CD276, HAVCR2, IDO1, LAG3, STING1, TNFRSF18, VSIR
Column: 40478_2023_1542_MOESM1_ESM.docx-1-Unnamed_1

Genes (7): CD27, CD40, CD44, CD80, ICOS, IL7R, PDCD1LG2
Column: 40478_2023_1542_MOESM1_ESM.docx-1-Unnamed_4

Genes (5): CD14, CD163, CD34, CEACAM8, FOXP3
Column: 40478_2023_1542_MOESM1_ESM.docx-1-Unnamed_6

Paper: PMC10105417
